Paper: PMC8456159
Source: Rummagene, which extracts columns of genes from supplementary tables. Genes are given as human symbols even where the study used another organism, and not in the table's order.

Column: mmc2.xlsx-Table_S5_-_TF-Gene_Symbol
Caption: constructing cDNA for 5′-RACE and 3′-RACE with kit primers and unique primers listed in **Table S1**  Table S1. Tables S1–S12
Genes (16): ONECUT1 TCF4 NFYB PROP1 MAZ ZBTB6 ONECUT2 SMAD1 HIF1A CEBPZ KLF1 PRDM1 POU2F2 POU5F1 POU3F1 NFYC

Column: mmc2.xlsx-Table_S6_-_eQTL-Unnamed_1; mmc2.xlsx-Table_S6_-_eQTL-Unnamed_6
Caption: constructing cDNA for 5′-RACE and 3′-RACE with kit primers and unique primers listed in **Table S1**  Table S1. Tables S1–S12
Genes (10): DPF3 HEATR4 MIDEAS RGS6 ZFYVE1 RBM25 NUMB PSEN1 DCAF4 PAPLN

Column: mmc2.xlsx-Table_S12_-_ISMARA-Transcription_Factor
Caption: constructing cDNA for 5′-RACE and 3′-RACE with kit primers and unique primers listed in **Table S1**  Table S1. Tables S1–S12
Genes (370): HINFP SP100 EZH2 MSX1 FOXL1 FOSB STAT5B HMGA2 MLXIPL PITX1 ZBTB12 BPTF HOXB7 ZKSCAN3 LHX6 HMBOX1 HOXA13 ZNF232 PITX2 SHOX NKX2-2 ZNF384 SP1 TFAP2B SP3 KLF1 RBPJ SRF SREBF2 ISL2 GLIS1 SOX21 NFIL3 TCF7L1 JUN TP53 POU1F1 NR1D1 KLF13 PRDM14 VSX1 GATA6 NFAT5 MECP2 ZNF143 PITX3 ARNT SOX4 IRX2 FOXO4 MBD2 VENTX SMAD3 KLF7 DBP ETV7 PROX1 ZNF350 PAX6 HOXA6 REST SMAD2 SOX18 FIGLA HESX1 GCM1 MSX2 ZBTB18 NR2E1 NKX2-5 ZEB1 BARHL2 ZNF410 BCL6B HOXA1 CEBPG AIRE LEF1 NANOG NR4A3 UBP1 HOXA9 OVOL1 ZFHX3 ERG LHX2 ZBTB49 ZNF524 ATF6 EBF1 SPIB TP73 CDC5L CDX2 FOSL1 CXXC1 HOXA4 ALX3 JDP2 HNF4G HOXC8 PAX4 EP300 HOXC9 RARA HMX1 SOX14 TBXT NR1I2 MESP1 GFI1 EBF3 E2F4 GATA3 BHLHE40 TBX20 HOMEZ HBP1 CBFB MAFA HOXB8 PRDM4 BATF3 FOXQ1 PAX3 XBP1 HES1 SPDEF NKX2-4 MEIS2 NR1I3 IRX5 POU4F2 TFDP1 SRY ZNF8 HOXD9 HDX ZKSCAN1 DLX5 CDX1 NR5A2 GTF2I NR2C1 OLIG1 ZBTB14 NR4A1 STAT4 MECOM POU2F1 IRF7 HOXA5 SOX30 TEAD4 FLI1 ISX WRNIP1 THRB GCM2 ZBTB4 BATF KLF12 PPARD NR2F2 OTX1 TFCP2 PGR GLIS3 MAFK ZIC1 HIC1 NR1H4 HOXC13 HOXB5 ZNF784 TBX3 GLIS2 NFE2L1 HAND1 NKX3-1 SOX8 GRHL1 FUBP1 GLI2 SMAD4 NFATC1 TCF7L2 GMEB2 KLF8 HOXD1 IRX3 SOX7 BRCA1 IRF9 E2F8 POU3F2 ONECUT1 GZF1 SMAD1 MYBL1 ZNF333 NR2F1 TBX19 RXRG TAF1 ZBTB3 SIX4 PBX3 ATF7 ZNF691 CREB3L2 MYB ZNF35 ETS1 KLF3 NFKB2 ZBED1 MYBL2 E2F6 ATF4 INSM1 ARID5B DUXA HIF1A HIC2 JUND DPRX EOMES ZBTB6 ATF5 PTF1A VDR RREB1 CREB1 BARHL1 TFAP2C TCF7 ESR1 NKX3-2 HOXB3 ZBTB16 TCF21 RORA NR3C1 NFIA TLX2 TBX5 PLAGL1 NFATC4 E4F1 SOX11 RELB GATA5 SIX6 GMEB1 ZNF423 ZFX SPIC RELA MYOD1 MEF2C IRF3 ZSCAN4 GATA2 STAT5A FOXN1 IKZF2 CUX2 KLF15 EMX1 TGIF1 HOXB13 HMX2 GFI1B POU6F1 KLF6 SPI1 HMX3 HOXC11 REL MAFB NFKB1 PAX5 ARID5A SOX9 EMX2 LHX8 SOX17 NR4A2 NKX2-1 HIVEP1 ZNF274 PBX2 NR1H2 HNF4A POU6F2 ARID3A NR2E3 PDX1 BACH2 NKX2-8 TBP LHX3 ZNF148 ZNF263 NKX6-2 BBX CENPB ETV2 NR0B1 NKX2-3 IKZF1 MYF6 GLI3 NKX6-3 RHOXF1 CUX1 PKNOX2 FOXC1 MEF2B HOXD10 EVX2 TAL1 TFCP2L1 MEIS1 HSF4 SOX6 ETV6 CLOCK ZNF652 PLAG1 ETV3 HSF2 PPARA DMBX1 STAT6 ISL1 TBX2 SOX5 SOX1 TFAP2E NR6A1 NHLH1 TBX1 RFX5 PBX1 HMGA1 CPEB1 TBX4 RARB PAX8 DDIT3 PRDM1 ZNF282 HOXD4 RORC CEBPA FOXJ2 CEBPB E2F3 NRF1 MZF1 DMC1 HSFY2 TP63 FOXA1 BARX1 RARG PPARG HSF1
